Paper: PMC11277002
Source: Rummagene, which extracts columns of genes from supplementary tables. Genes are given as human symbols even where the study used another organism, and not in the table's order.

Column: ijms-25-07674.nxml-Table_1-Gene
Genes (26): ADAR, AIRE, APOE, ATM, BRCA2, C2, C6, C7, C8B, C9, CFD, CFI, CFTR, CYBA, FANCC, HAVCR2, HPS4, IL36RN, MASP2, MBL2, MEFV, PGM3, POLR3A, PRF1, RNASEL, TNFRSF13B
